Paper: PMC6626426
Source: Rummagene, which extracts columns of genes from supplementary tables. Genes are given as human symbols even where the study used another organism, and not in the table's order.

Column: 13000_2019_Article_853.nxml--Bone_gene-encoded
Caption: In case **2**  Identification of genes associated with skeletal diseases in 30 cases of fetal skeletal dysplasiaTrisomy 18TBX4TNNT3SOX9TP63PORHetCHRNGNo abnormalitiesCOL1A1COL1A2COL2A1COL11A2EBPFGFR3FLNB
Genes (13): COL11A2 POR CHRNG TNNT3 EBP COL1A2 TP63 COL1A1 SOX9 COL2A1 FLNB TBX4 FGFR3
